Paper: PMC12847042
Gene lists read by software from the paper's tables and supplementary files (Rummagene). Names were converted to human gene symbols, whatever the organism studied; row order is not kept.

Column: fonc-15-1743098.nxml-Table_1-Alternative_name
Genes (6): DCP2 NUDT1 NUDT14 NUDT15 NUDT18 NUDT4
